Paper: PMC9859727
Source: Rummagene, which extracts columns of genes from supplementary tables. Genes are given as human symbols even where the study used another organism, and not in the table's order.

Column: CAC2-43-159-s002.xlsx-Table_S3-Unnamed_1
Caption: frequently observed in breast cancer tissues and cell lines (Supplementary Figure S1A‐G; Supplementary Tables **S1‐S2**)  Supporting information  Click here for additional data file
Genes (1088): HSD17B12 RPL35A CTTN ALDH4A1 WDFY1 THEM6 APLP2 DDB1 RPL30 SNX16 CCT2 TOLLIP LMNA RPS15A PFKM SEC63 MANBA ATP13A1 ESYT2 OAT SERPINB1 BST2 CYB5R3 STAT1 MDH1 RAB5A ARHGAP1 RPL8 NIPSNAP1 TOP2B VDAC2 BCAR3 LMF2 RPSA PDIA6 NPM1 SELENBP1 ZC3HAV1 MBOAT7 RNASET2 SARNP DSC2 APOL2 DPY30 EFTUD2 MLLT11 ARFGAP2 RPL7A SPTAN1 ATP1B3 ATP6V1D CCT3 PDIA5 HYOU1 RPS3 YWHAQ ILF2 RAB11FIP1 LYPD3 SNU13 TOP1 COX5B TMEM175 RANGAP1 DHCR7 NUP153 PLBD2 CDC5L ELOA RAP2B UQCRQ ETFA RPS19 KHDRBS1 MRPS14 SLC3A2 HMGA1 VPS29 SEC16A TXNRD1 RPL6 GPI NUDT21 UQCRC1 ACSL1 TMX1 TAB1 RALA HNRNPA3 TRIM28 SERINC1 NAPA PARK7 ERP44 STX7 RPL3 EPCAM RPS21 SYNGR2 MGP MIF CRB3 ATP5PF AP1B1 ATP6AP1 EMD LAMTOR4 RAB11FIP5 ATP6V1E1 SORT1 ARL8A GCA ATP5IF1 EIF2S2 DNAJC10 CCDC137 CSNK1E NCSTN ARGLU1 ATP6V1A BNIP3 GCAT TSG101 YIPF6 DCLK1 GBA1 CYB5B FAM76A SNRPA1 B2M NAGLU ATPAF1 DPM1 SNAPIN IST1 P4HB XRCC6 SNAP23 RDH14 PRDX4 SRPRB MFSD1 ECHS1 OSTM1 RPS23 TAGLN2 APOB LGALS3 ENO1 SFN ERGIC1 IFI30 GMPR2 APMAP PRCP TRAPPC3 ATP5F1C TACSTD2 FLOT1 IDUA EBP SLC25A1 DDX21 CMAS HMGN1 COQ9 FUS TPD52L2 CFL1 BLOC1S2 RPL31 TMEM106B GLG1 ATP5PB COPA TRIM21 CPD MGST3 MATR3 TRIL ADAM15 HNRNPAB TRAP1 CBX1 ARFIP2 TXNDC5 LAMP2 DIABLO NDUFA7 CCT8 KIF2A PCBP1 H1-10 DDX60 PIP4P1 ARFIP1 SNAP29 GOT1 LYPLAL1 NUCLEOLIN PHGDH PSPC1 VPS16 PDCD11 TPD52L1 RPL29 ACO2 C19orf53 PKP3 AP1G2 VAMP7 JPT1 TMED10 NDUFS3 SVIL ALDH9A1 DKC1 CTSA GNB1 RPS6 SLC25A3 CLTA HEXA C1orf174 LAMP1 KATNAL2 VDAC3 H3-7 RBBP8NL RPS8 GLB1 SSR1 ITM2B EEF1D DNAJA2 SH3GLB2 LBR PDCD6IP RAN RCC1 SRRM2 ACTR2 IGF2R SFXN3 APOO PMPCB BHLHA15 GLUD1 ALDH3A2 VTI1B DHX15 GRHPR RBM17 SUGT1 CD63 RAB13 RPL13 DNAJC13 NAAA TRAM1 NQO1 RSL1D1 WDR1 TOM1 SEZ6L2 SPTBN1 PSMB6 TMPO SRP54 HNRNPU H1-2 RAB7A STXBP2 GALNT2 LIMA1 ALDH6A1 TMEM109 NUMB ARL6IP4 STK11IP TLN1 LLGL2 LAMTOR1 NOP58 PXMP4 NDUFS6 RPL9 RPL12 SCARB2 SYNCRIP PSMC1 AP1M2 BLVRB OAS1 TJP1 ZNF786 FRG1 MAGT1 VPS33A TRA2B HNRNPF RPS11 THRAP3 PIK3R4 RAB21 SNRPB2 GAA RPL23A RPL21 CLN5 VAPA DSG2 SRSF1 CLCN7 EPHX1 DDX5 AK4 MYH9 ACTN4 PSME1 HSPA9 TMEM230 GPX1 LAMTOR2 MYO5B DENND11 GALC MYO1C S100A16 EPRS1 SREK1IP1 HLA-C TMEM205 HEXB TCIRG1 AGRN TMED4 SACM1L TRPS1 TMEM70 SCAMP2 HSD17B10 SPINT1 MKX TBC1D10B MGST2 ESYT1 F11R LMAN2L RPL11 FLOT2 TMED3 LMNB1 NUP93 PTGES2 SRSF7 QPRT STOM ERH SSBP1 PSMA3 MED19 CSNK1D RALB DSTN HNRNPR CALU ERBB2 G6PD FTH1 S100A11 TOMM70 MLST8 RUFY1 HNRNPA0 FMR1 RRP1 QSOX1 GLA YWHAZ NDUFS2 SH2D3A DHCR24 RAB35 RAB4A PES1 ASPH PRODH SNRPD1 SEH1L SKP1 RPL18A ARPC1A SRP14 VPS26B G3BP2 MCCC1 IMMT CDC42 CSE1L ARFGAP3 FUCA2 DSP AGA ACSF2 TMEM256 DNAJA1 SMPDL3B PHF6 SEC23B SMPD1 CLDN3 XRN2 HADH PCYOX1 PRPF19 FKBP4 RTRAF RALY PRDX1 PKM TMEM263 PIP RPL19 PPP1R13L RPL38 CD46 SPG21 NEU1 DNASE2 LRRC59 PTMA TMA16 FAM3C COPE LNPEP APP DHRS7 TMEM184C SGSH TMCO1 NOP56 LONP1 PPP1R9B AP2A1 MYO6 VCP C1orf35 CTSB SIPA1L1 TRIM3 CHD4 TM7SF3 NAGA TM9SF2 GOT2 MACROH2A1 MAVS CDK5RAP2 HACD2 EEF2 ABCD1 RPL10A CLPP SNRNP200 BNIP3L RPL35 AP3S1 PLD3 CDC50A ATG9A DHX9 BSDC1 NCEH1 PRSS8 OSBP CCDC47 SF3A1 FAM114A2 ALDH7A1 FASN LDHA CTSZ DDX47 CTBS ACTN1 CKAP4 ELOC SLC17A5 NDUFB11 ATP1A1 GALNT6 PRDX5 PIN1 LGALS1 DBN1 AKR1A1 RAB1A ARRDC1 SDF2L1 CNOT12 BLOC1S1 C1QA PPP1CC VAMP4 MKI67 LMAN2 GTF2B CLN3 SACK1H SLC35F6 VDAC1 SLC25A10 RRBP1 SLTM RPL32 SPNS1 ABHD12 SF3B3 SLC39A1 BCAR1 TXN HACD3 BCAM CRAT PLA2G15 CANX LRRC74A SORL1 TM9SF3 MIOS HMGN2 PDIA3 AFG3L2 HNRNPUL1 RPN2 VMA22 NADK2 CREG1 IGFBP5 TAF15 FOXA1 PGAM5 SF3B2 MLPH EMC2 SLC18B1 YWHAB RPS25 SQSTM1 RAB25 PRDX2 ATP5PD SLC38A7 HM13 SYAP1 SAFB GNAI3 SCP2 PPIB PUF60 GGH GNS TPP1 GOLGA5 BPNT1 RTCB ARF4 TMED9 HSP90AB1 EIF4G1 CAPZA1 BSPRY SYPL1 TM9SF4 PPP2R1A KRT18 CAT MME DLG1 TRMT112 NDUFA8 MTDH DHX35 PLSCR1 ISG15 ACAT1 TFRC LMAN1 BABAM1 LAMTOR5 NPC1 G3BP1 NIFK HSPD1 ETFB RPS14 BANF1 SFPQ NDUFS1 ECE1 SF3A3 DNAJC5 IDH2 AP2M1 MLEC OPA1 CTNND1 FABP7 HACL2 HSP90B1 STARD3 GUSB ARCN1 RPL4 GPRC5C BCKDK SRSF9 F8 DAGLB GAPDH SCPEP1 GDAP2 CYBRD1 NDUFV1 TMEM179B ZDHHC5 RAB18 ELAVL1 UQCRC2 SCCPDH FH STOML2 GOLGA2 ZSWIM3 ACTL6A RUVBL2 TPCN2 SUCLG2 RPL27 MAP9 ZNF593 TMEM63A PRKAR2A EIF4A3 VAPB MAN1B1 LUC7L2 FLNA XRCC5 EEA1 NSDHL ATP5MG ABCB9 ADAM10 STX3 COX4I1 CYB5R1 SRRM1 FIP1L1 FYCO1 ACOT13 NFX1 SPCS2 RAB14 GOLM2 SOD1 U2AF1 RPL27A FUNDC2 EEF1G FASTKD4 RTN4 RTN1 CALR RPL28 PPA2 SQOR IDS MTOR HNRNPM STX12 RAB27B MDH2 COX5A ATP5ME RDH11 BORCS6 PLP2 ERLIN2 CCT7 ARPC3 VPS26A AZGP1 DAD1 COX6C PRKCSH DNAJB1 MAZ PPT1 PTBP1 SLC4A2 FILIP1L MRPS22 PARP1 IMPDH2 RPS16 RHOG AP1G1 GPATCH1 APEH DDX18 TM9SF1 SIAE PHB2 GSPT1 CD9 YBX1 TSFM ALYREF HADHB LEMD2 ACP2 NHSL3 STT3A HNRNPC TPM3 RAB9A SLC7A5 NONO OCIAD1 SLC1A5 HSPB1 PLIN3 RPL24 MTFR2 CLTC FAM32A DCXR CPSF7 RB1CC1 SCFD1 PRPF8 SNX5 LAD1 HK1 DHTKD1 NHLRC3 SLC16A2 SAP18 ABCA3 RPL23 EEF1A2 HNRNPD ARPC2 HLTF SPTLC2 RPL15 EIF2S1 GPD1L SLC25A11 SPRYD7 RAP2C LGMN SIDT2 TOMM22 DLST VKORC1 GANAB IVD ATP13A2 BCLAF1 SYNGR1 DDOST TCP1 HADHA TCOF1 FGFR4 CLCN3 ACADSB GPATCH4 PCMT1 GET3 DIMT1 ARSA RAB5B DDX41 SERPINB6 STS RPL14 ATP2A2 TC2N PACRG ENTPD8 RRAS SHMT2 HSPA5 WDR83 MRPL49 HP1BP3 SLC2A8 LGALS3BP COX20 ARL8B SMPDL3A CDIPT SUPT16H YWHAE BORCS5 HINT2 SEC22B RP9 RPL18 CDC73 ATP5PO AIFM1 PDHX PDCD6 CNGB3 ATP5F1A RPS18 TRPV2 PDXDC1 CPT1A RPS3A LAMTOR3 NUMA1 PRXL2A MGST1 U2SURP ARFGEF3 ELAPOR1 PGAP2 GNG12 KHSRP ELOB FCF1 RAB10 SLC39A7 ALDH18A1 EPPK1 STARD3NL PDIA4 GOLGB1 ATP6V1G1 CBX3 RPL7 B3GAT3 TECR TMEM59 SLC67A1 MAN2B1 SCAMP3 ANXA5 TPI1 RPS5 ATP5F1B MFAP1 CACYBP MECP2 PCK2 PGRMC1 M6PR HSD17B4 TBC1D5 H1-5 CERS2 ZCCHC17 SSR4 CNPY2 RBM25 P2RX4 CLINT1 ERO1A SYNE1 RECQL4 PYCR1 VAMP8 PRPF40A MPG RAB1B DDX56 H4C1 DPM3 NME3 CYC1 CLU YWHAH TOMM40 REEP5 EZR AGR2 ATP6V1H DYNC1H1 ACADVL GCN1 S100A14 MAP7 GHITM CD151 PPIA EIF6 LYAR PRC1 REEP6 HSPH1 ERMP1 SNRPD3 PLEC KTN1 DPP7 RPS2 RACK1 HNRNPK HNRNPL ABHD11 TARDBP TRIP11 SERBP1 TOR1AIP1 SNRNP70 NFIC PYCR2 GRN RABAC1 LIG3 SFXN1 PI4K2A VPS35 TUFM RPL34 AHCY ASAH1 ADAR SDHA TMEM9 SRSF3 SLC25A6 RHOB MCCC2 NDUFB4 STX6 SRP68 SLC35B2 PSME2 FUBP3 CCT4 RBM39 CTSC NHERF1 SURF4 TPM4 CAPZB EFS IDH3B CPT2 HSP90AA1 AK2 NOTCH3 RPS13 ILF3 HMGN4 SNRPA MTCH2 PIGS DECR1 VPS45 SCAMP1 SLC44A2 MARCKS HSPA8 ABCB6 OAS3 LUC7L ALDOA RAVER1 TM4SF1 LETM1 PSAP NSF HNRNPH3 LMNB2 RBMX SLC25A24 AP3D1 TMED2 STAU1 PRDX6 ATP6V0A1 ITGB1 HID1 H1-0 SUCLG1 DLG4 PLXNB2 NCKAP1 RPS20 CTSD GLI2 IARS2 NDUFA10 PNN PFN1 RBM14 FUT8 CA12 ATP6AP2 EIF3I CHMP4B RPL5 FBL ATP6V1B2 GAR1 DDRGK1 ATP5F1D MOGS GPD2 SAR1A CS RTN3 YIPF4 RPN1 DNAJB2 MYOF CCDC59 TM7SF2 ERP29 MIA3 DHX29 DDX17 COPB2 MORF4L2 USO1 P4HA1 BCAP31 RUVBL1 TSPAN13 SPINT2 NUTF2 SEC61B PHB1 ATL3 ERGIC3 MARCKSL1 PGRMC2 VAT1 KPNB1 SERPINH1 LRPPRC IPO9 YWHAG SFT2D2 PRRC1 DARS1 SMARCA5 COX17 SF3B1 GAK ERI1 MFSD11 QPCTL HNRNPA2B1 RPS19BP1 PABPN1 GNA13 BORCS8 PRKDC ACIN1 RPS9 ABCA2 CRABP2 CAPNS1 TMEM192 HLA-G VPS13C RPLP2 CLTB KCNMA1 ALCAM GALNT7 ZMPSTE24 NPC2 SH3YL1 TPD52 RPS15 GM2A CYB5A AHNAK

Column: CAC2-43-159-s002.xlsx-Table_S4-Supplementary_Table_4_Top_20_proteins_identified_by_LysoIP-MS
Caption: frequently observed in breast cancer tissues and cell lines (Supplementary Figure S1A‐G; Supplementary Tables **S1‐S2**)  Supporting information  Click here for additional data file
Genes (20): ITGB1 NONO LAMTOR4 DNAJB2 ATP5F1C BORCS8 CHMP4B BCAR1 VPS26B MAN1B1 SUCLG2 TMED2 KIF2A VPS13C FASN PLXNB2 GOLGA5 RBMX RPL9 SNRNP70
